Gene lists read by software from the paper's tables and supplementary files (Rummagene). Names were converted to human gene symbols, whatever the organism studied; row order is not kept.

Genes (8): AREG LHCGR FSHR VEGFA PTPRC CYP11A1 EREG STAR
Column: pone.0090359.s001.docx-0-Gene_Name
Caption: expressed as fold change with respect to the experimental control. For primers details, see **Table S1**  Real time polymerase chain reaction primers sequence. (DOCX)  Click here for additional data file

Paper: PMC3946044
